Source: Rummagene, which extracts columns of genes from supplementary tables. Genes are given as human symbols even where the study used another organism, and not in the table's order.

Genes (5): EIF4A2, FANCI, OSBPL9, SSH3, ZCCHC8
Column: DataSheet_1.docx-2-Neoantigens
Caption: The detailed clinical characteristics of the patients enrolled in this study are summarized in **Supplementary Table 1**  Click here for additional data file

Paper: PMC9905425
